Paper: PMC13518940
Source: Rummagene, which extracts columns of genes from supplementary tables. Genes are given as human symbols even where the study used another organism, and not in the table's order.

Column: 41598_2026_50199_MOESM1_ESM.docx-0-Common_name
Genes (28): ACE, AGTR1, AGTR2, AMPD3, BCL2, BCL2A1, BCL2L1, BCL2L2, CDC25A, CNR1, CNR2, CYSLTR1, DUSP3, FAAH, FABP3, FABP4, FABP5, GPR35, HAO2, HCAR2, IDO1, MAPK14, MMP1, MMP13, MMP9, PIM1, PPARG, TBXA2R

Column: 41598_2026_50199_MOESM1_ESM.docx-1-Common_name
Genes (28): ALOX5, CFTR, CNR1, CNR2, DRD1, ERBB2, GPR55, HDAC2, HDAC6, HDAC8, HSD11B1, HSD17B1, HSD17B2, HTR6, KDR, KIF11, MC4R, MET, MTNR1B, NQO2, NR3C1, NR3C2, PGR, PRKCZ, PTGS1, QRFPR, SIRT2, TBXA2R
